Paper: PMC12354819
Source: Rummagene, which extracts columns of genes from supplementary tables. Genes are given as human symbols even where the study used another organism, and not in the table's order.

Column: 41420_2025_Article_2675.nxml-Table_1-Gene
Genes (18): ADM, CA9, CYBRD1, EGLN1, EGLN3, EPAS1, FTH1, FTL, GPX1, GPX4, HIF1A, HPRT1, KEAP1, NQO1, SOD1, SOD2, TFRC, VEGFA
